Paper: PMC4873210
Gene lists read by software from the paper's tables and supplementary files (Rummagene). Names were converted to human gene symbols, whatever the organism studied; row order is not kept.

Column: pone.0154912.s010.xlsx-Supplemental_Table_2-S2_Table
Caption: networks generated through IPA were selected as candidate genes involved in re-epithelialization (S1 Fig, **S2 Table**)  List of candidate genes involved in induction of re-epithelialization.Biological networks of genes altered during re-epithelialization by TGF-β1 removal were analyzed using IPA. Forty-eight genes that were located in central position of 25 networks generated through IPA were selected as candidate genes involved in re-epithelialization.(XLSX)  Click here for additional data file
Genes (45): ADAMTS1, ADAMTS9, ADIPOQ, AGT, BAG1, BCL2, BMP7, CCND1, CCND2, CEBPA, CFTR, CHI3L1, CRMP1, CRYM, DLG1, E2F1, E2F2, ELF3, ERBB3, EZR, FOXO1, GDF15, HNF1A, HNF1B, HNF4A, HOXA9, KCNIP3, LGALS2, LGR4, LLGL1, MLXIPL, MYC, NANOG, NAT8, NR1H3, NR1H4, PARD6A, PCBD1, PCBD2, PPARGC1A, PPARGC1B, SLC2A4, TNFSF13, TP53, YBX2
